Gene lists read by software from the paper's tables and supplementary files (Rummagene). Names were converted to human gene symbols, whatever the organism studied; row order is not kept.

Genes (5): GRIA1 NFATC2 SLC7A13 ASNS CNOT3
Column: 04mjms3005_ra.nxml--Gene
Caption: (37). The polymorphic genes contributing to L-asparaginase hypersensitivity have been studied and summarised in **Table 2**  Summaries of genetic variants with significant association to asparaginase hypersensitivity in paediatric patientsGRIA1ASNSCNOT3NFATC2HLA_B*46:01HLA_DQB1*02:02HLA_DQB1*07:01-DQB1*02:02SLC7A13

Paper: PMC10624446
